Paper: PMC2739014
Gene lists read by software from the paper's tables and supplementary files (Rummagene). Names were converted to human gene symbols, whatever the organism studied; row order is not kept.

Column: v1.xml-Table_2-Gene_Name
Genes (7): LPL, GAPDH, SLC1A2, PPARA, CAT, SOD1, UCP1
